Paper: PMC7291584
Gene lists read by software from the paper's tables and supplementary files (Rummagene). Names were converted to human gene symbols, whatever the organism studied; row order is not kept.

Column: 13058_2020_Article_1306.nxml--Gene
Caption: miRNeasy RNA extraction kit (Qiagen), according to the manufacturer’s instructions. cDNA was generated from **1**  Genes analysed and the corresponding Taqman assay used to analyse their expression levelID4B2MGAPDHNEAT1MALAT1ELF3GBAZFP36L1FAIM
Genes (7): ELF3, ID4, B2M, ZFP36L1, GAPDH, FAIM, GBA1
